Paper: PMC6567935
Source: Rummagene, which extracts columns of genes from supplementary tables. Genes are given as human symbols even where the study used another organism, and not in the table's order.

Column: fphys-10-00673.nxml--Sample_ID
Caption: **Table 2**  Allele diversity among the different parasite strains for the 10 micro and Mini satellite markersC1C2C3C4C5C6VTunisiaTurkey
Genes (5): C2 C3 C4A C5 C6
